Paper: PMC12294822
Source: Rummagene, which extracts columns of genes from supplementary tables. Genes are given as human symbols even where the study used another organism, and not in the table's order.

Column: ijms-26-06816.nxml-Table_1-Gene_Symbol
Genes (31): CST6, FOSB, AIF1, FOS, HPRT1, ZFP36, PI16, FCER1G, SOCS3, CORO1A, NR4A1, TIMP1, FN1, ENTPD2, SERPINB6, GLIPR2, EGR1, CNN2, SLC2A3, CYB5D2, ITGB5, AHCY, COL8A1, DDIT4, JUNB, IER2, ADM, CD14, NDUFA11, GPX3, MXRA5

Column: ijms-26-06816.nxml-Table_2-Gene_Symbol
Genes (22): KLF10, EPM2A, RCN1, YTHDF1, SUN2, CACNB1, PDK4, MAFB, MRPS18A, SMPX, LIPE, MUSTN1, TINAGL1, IGF2, MAX, NFKBIA, LUM, CREM, ZNF703, GADD45A, NT5C2, ETS2

Column: ijms-26-06816.nxml-Table_3-Gene_Symbol
Genes (27): DUSP1, GK, CBFB, DDIT4, SAA4, SQLE, KYAT1, SERPINB6, MOCS2, UBC, ACP5, ABHD6, COG3, WWC1, APMAP, TMEM45A, PRODH2, PPP1R35, RILPL2, SAA2, JUND, FOLR3, CFH, KLF2, TYROBP, SIK2, MAP2K6
